Paper: PMC9519628
Source: Rummagene, which extracts columns of genes from supplementary tables. Genes are given as human symbols even where the study used another organism, and not in the table's order.

Column: mmc2.xlsx-GSC_NSA-Name
Caption: most typical genes highlighted on the volcano plot (Figure 2A, middle and right panels) (**Table S1**)  Table S1. 3′SRP transcriptomic analysis of NSA-treated GSCs, related Figure 2List of differentially expressed genes (deseq2) in Glioblastoma Stem-like Cells (GSC4) treated with vehicle (DMSO) and necrosulfonamide (NSA, 5 μM, 16 or 48 h) and analyzed through 3′Seq RNA Profiling
Genes (97): ABHD4, AGTRAP, AHCYL2, ALAS1, APTX, ARPC5, ASF1A, BCAN, BIRC5, BLVRB, CD63, CD68, CENPK, CITED1, CLGN, COA6, COL19A1, CTSA, CTSB, CTSD, CUEDC2, DCP2, DERL1, DHRS7, DNAJB4, DUSP3, EMP3, ENO3, EPB41L4A, ETNK1, FERMT3, FTH1, FTL, FXYD5, G6PD, GAS2, GLA, GRN, GSTM3, HMOX1, HNRNPH1, IFI30, JUN, LAPTM4A, LMNA, LUZP1, LY96, MAP1A, MCM7, MLLT11, MYDGF, NDUFV1, NQO1, NQO2, NUCB2, PFAS, PFDN2, PGD, PIR, PMP2, PNRC2, PON2, POPDC3, PRICKLE1, PROCR, PRSS23, RABEP1, REC8, RGS20, RHOC, RPL3, S100A16, SCN9A, SCPEP1, SCRG1, SEC11C, SLC7A11, SMC1A, SPC25, SQSTM1, SRSF3, SRXN1, TBXAS1, TCTN1, TFRC, TMEM18, TMEM205, TNFRSF12A, TRIM16, TRPM8, TTLL4, TXN, TXNRD1, UCHL1, UGT8, VPS26C, ZWINT
